Source: Rummagene, which extracts columns of genes from supplementary tables. Genes are given as human symbols even where the study used another organism, and not in the table's order.

Genes (33): ATF6B, CREB3L1, FOSB, ELK3, IRF3, CREB3L4, IRAK4, ATF5, IRF4, CITED4, ATF7, CITED2, IRAK2, IRF2, CREB1, ATF1, EGR3, CREBBP, ATF4, ATF3, IRF5, ATF2, E2F1, ELK4, CREB3, CITED1, EP300, IRF1, EGR1, ELK1, FOS, FOSL2, ATF6
Column: ppat.1004737.s012.pdf-0-AIM2
Caption: siRNA (Ranked list of all genes see S1 Table, for corresponding knock-down data see **S2 Table**)  Relative gLuc activities and knock-down effects.Relative gLuc-activities for all siRNA targets and controls relative to the RISCfree control siRNA and the corresponding percentage of their knockdown effects relative to the maximum effect of the gaussia luciferase control siRNA.(PDF)  Click here for additional data file

Genes (30): RARG, IRF7, SARM1, SOCS6, RXRG, IRF8, SOCS5, IRF9, JUN, JDP2, SOCS7, REL, SOCS3, SOCS1, RELA, RXRB, SOCS2, NFKB1, RARB, MAP3K1, SMAD7, NFKB2, RARA, SMAD3, RXRA, SCPEP1, JUNB, RNF139, SOCS4, RELB
Column: ppat.1004737.s012.pdf-1-IRF6

Genes (40): SOX6, TP53, YAF2, SOX4, SRF, TLR8, SP2, SOX17, STAT2, SP6, STAT6, SOX7, STAT3, SOX13, SP3, STAT4, SP4, SPIB, SOX3, SOX21, TRAF6, STAT5B, SOX2, SOX14, SOX30, STAT5A, SOX5, SOX15, SOX12, YY1, IGF2BP1, SOX10, SOX8, SOX18, TBP, STAT1, SOX11, SP7, SOX9, TLR4
Column: ppat.1004737.s012.pdf-2-SOX1

Genes (20): SOX1, ATF4, TLR7, CITED2, SOX13, YY1, SOCS7, RELA, CITED1, RXRA, RIGI, TIRAP, IRAK4, IRF5, IRAK1, SP4, AIM2, SOCS3, YAF2, SMAD7
Column: ppat.1004737.s011.pdf-0-Sp1
Caption: genes (targeting in total 149 host factors, complete list of targets are shown in **S1 Table**)  Ranked lists of siRNA targets.List of siRNA targets sorted by their relative knockdown efficiency used to produce the STRING network graphs with the corresponding accession numbers. The three groups of stringency levels are indicated correspondingly.(PDF)  Click here for additional data file

Genes (26): FOS, SRF, SOX21, TRAF6, CITED4, SOCS5, FOSB, MAP3K1, RNF139, ELK1, RARG, STAT5A, SMAD3, SOX30, RARB, SP6, SPIB, SP7, ATF3, SOX5, IRAK2, TBP, SOX7, SOX2, IRF6, SOX6
Column: ppat.1004737.s011.pdf-0-TICAM2_TRAM

Genes (27): SP2, RXRB, FOSL2, EGR1, SOX11, TLR8, ELK3, SP3, RELB, SOX15, STAT3, TLR4, SOX14, STAT5B, SOX12, EP300, IRF4, RARA, SOX18, STAT1, JDP2, ATF6, SOX4, RXRG, SOCS1, SOX8, ELK4
Column: ppat.1004737.s011.pdf-1-Gene_Name

Genes (33): CREB1, NFKB1, JUNB, IRF3, NFKB2, IGF2BP1, E2F1, SARM1, CREBBP, SOCS2, CREB3, SOCS6, STAT2, IRF2, IRF1, ATF2, CREB3L4, SOX3, SOX10, IRF8, ATF1, CREB3L1, SOCS4, REL, TP53, ATF7, ATF6B, SOX9, JUN, EGR3, IRF7, IRF9, SOX17
Column: ppat.1004737.s011.pdf-1-Gene_Name_1

Genes (38): RXRG, ELK1, AIM2, FOSB, ATF4, STAT5A, IRF6, SOX10, SOX18, EGR1, ATF6, CREB3L1, SOX5, IRAK2, RXRA, SRF, IRF5, STAT3, NFKB2, FOS, CITED1, CITED2, FOSL2, YY1, TBP, SOCS7, SOX7, SP4, RNF139, RARB, NFKBIB, SOX21, ELK3, MAP3K1, SP7, JUN, EP300, ATF5
Column: ppat.1004737.s013.pdf-0-GFP-replication_assay
Caption: 72 hpi, while the lower panel shows enhancer activity at 6 hpi (see also **S3 Table**)  Ranked median activities of all siRNA targets for gLuc and GFP reporter assays.Ranked lists of all siRNA targets for GFP and gLuc reporter assays (compare to Fig. 5).(PDF)  Click here for additional data file

Genes (50): SPIB, ELK4, SOCS2, SOX2, TRAF6, CREB3, CREBBP, JUNB, ATF6B, YAF2, SOCS1, TP53, JDP2, IRAK4, STAT1, SMAD3, REL, SOCS3, SP3, CREB1, RARG, NFKB1, SOX4, SARM1, IRF7, IGF2BP1, SOX15, RXRB, RELB, ATF2, SP6, SP2, SOCS5, E2F1, IRF4, RELA, CREB3L4, SCPEP1, IRF8, SOX12, SOX13, ATF7, SOCS6, RARA, SOX11, ATF3, CITED4, ATF1, SOX17, STAT5B
Column: ppat.1004737.s013.pdf-1-TIRAP_Mal

Genes (36): SOCS1, NFKB1, IRF8, SOX12, IGF2BP1, JUNB, SPIB, SOX4, SOCS6, SOCS3, RARA, RXRB, YAF2, SOCS5, SOX11, RELB, ELK4, SOX15, SOX2, SARM1, SOX13, CREB1, TP53, ATF6B, IRAK4, REL, IRF7, SMAD3, CREB3L4, SCPEP1, SOCS2, RARG, STAT1, ATF3, SOX17, ATF1
Column: ppat.1004737.s013.pdf-1-TIRAP_Mal_1

Genes (33): IRAK2, IRAK4, SP7, SMAD7, SOX1, SOCS3, SOCS4, SOX8, SRF, SOX9, TBP, YAF2, FOS, SOCS7, AIM2, SOX13, YY1, NFKBIB, IRF1, IRF9, IRF2, SOCS5, SOX3, TLR8, SOX30, EGR3, IRF6, ELK1, STAT2, IRF3, RXRA, SOX14, TLR4
Column: ppat.1004737.s013.pdf-2-SOX6

Genes (37): TLR8, SOX7, IRF9, RNF139, SOCS4, MAP3K1, SOX15, SOCS1, SOX18, SOX11, FOSL2, CITED1, TLR4, SOX6, NFKB1, RARB, RARA, IRF1, SP4, RXRG, CITED2, SMAD3, STAT5A, SOX5, IRF8, IRF7, STAT2, STAT3, STAT5B, SOX12, SOX8, SPIB, EGR3, SOX2, SARM1, TRAF6, E2F1
Column: ppat.1004737.s013.pdf-3-RELA

Genes (38): CITED4, RARG, EP300, CREB3L4, JUNB, CREB3, ATF2, NFKB2, SP3, CREB3L1, SOX10, IGF2BP1, RXRB, ATF7, CREBBP, SOX30, ELK3, ATF6B, SCPEP1, JDP2, SOX4, SOCS2, SOX17, SOCS6, SOX21, ATF4, SP2, TP53, ATF1, ATF6, CREB1, REL, EGR1, ATF3, JUN, SOX9, SOX3, ATF5
Column: ppat.1004737.s013.pdf-4-IRF2; ppat.1004737.s013.pdf-4-IRF2_1

Paper: PMC4391941
